Gene lists read by software from the paper's tables and supplementary files (Rummagene). Names were converted to human gene symbols, whatever the organism studied; row order is not kept.

Genes (1136): A2M, AAAS, AARS2, AASS, ABCB10, ABCB7, ABCD3, ABCF1, ABHD10, ABI1, ACACA, ACACB, ACADM, ACADSB, ACADVL, ACAT1, ACBD5, ACIN1, ACLY, ACO2, ACOT9, ACP6, ACSF3, ACSL3, ACTB, ACTC1, ACTL6A, ACTN4, ACTR3, ACYP2, ADAR, ADD3, ADO, AFG3L2, AGPS, AHNAK, AIFM1, AK2, AKAP1, AKAP17A, AKAP6, ALAS1, ALB, ALDH18A1, ALDH3A2, ALYREF, ANKRD11, ANLN, ANXA1, ANXA2, AP2M1, AP3D1, APOA1, APOA2, APOC3, ARG1, ARG2, ARGLU1, ARHGDIB, ARL6IP4, ARMC10, ARPC4, ASPRV1, ATAD1, ATAD3A, ATAD3B, ATP1A1, ATP1B3, ATP2A2, ATP5F1A, ATP5F1B, ATP5F1C, ATP5F1D, ATP5F1E, ATP5ME, ATP5MF, ATP5MG, ATP5MK, ATP5PB, ATP5PD, ATP5PF, ATP5PO, ATP7A, ATPAF1, ATPAF2, ATRX, ATXN2L, AUP1, AURKAIP1, AZGP1, BAG2, BANF1, BAZ1A, BAZ1B, BCL2L13, BCLAF1, BCS1L, BLMH, BOLA1, BOLA3, BRD2, BRD3, BRD4, BRD9, BTRC, BUB3, C1QBP, C1orf167, C3, CAAP1, CACYBP, CAD, CALML3, CALML5, CAPRIN1, CAPZA1, CAPZA2, CAPZB, CASP14, CAT, CBX5, CCDC47, CCDC50, CCT2, CCT3, CCT4, CCT5, CCT6A, CCT7, CCT8, CDC42BPA, CDK12, CDSN, CEP170, CEPT1, CFL1, CHAF1A, CHCHD3, CHCHD4, CHCHD6, CHD2, CHD4, CHD7, CHD9, CHERP, CIRSR, CISD1, CISD2, CKAP4, CLCC1, CLK1, CLPB, CLPP, CLPX, CMC2, CNKSR2, CNN3, CNP, COIL, COQ3, COQ6, CORO1C, COX17, COX19, COX4I1, COX5A, COX7A2, COX7C, CPOX, CPS1, CPSF6, CPVL, CRIPT, CRKL, CS, CSDE1, CSF3R, CSK, CSNK2A1, CSNK2A2, CSNK2B, CSRP2, CST6, CTPS1, CTSB, CTTN, CUL3, CWC25, CWF19L2, CXXC1, CYB5B, CYB5R1, CYB5R3, CYCS, CYFIP1, CYFIP2, DAP3, DARS2, DAXX, DBN1, DBT, DCD, DDX1, DDX17, DDX18, DDX21, DDX23, DDX3X, DDX41, DDX46, DDX5, DDX6, DEK, DENR, DGUOK, DHX15, DHX30, DHX8, DHX9, DIABLO, DIDO1, DIPK2A, DKC1, DLAT, DLD, DLST, DNAJA1, DNAJA3, DNAJC10, DNAJC9, DNMT1, DNPEP, DRG1, DSC1, DSC2, DSG1, DSG4, DSP, DUT, DVL2, DVL3, DYNC2I1, DYNLL1, EARS2, ECH1, ECHS1, EEA1, EEF1A1, EEF1A2, EEF1B2, EEF1D, EEF1G, EEF2, EFTUD2, EIF2AK2, EIF2S1, EIF4A2, EIF4A3, EIF5A, EIF5B, ELAC2, ELAVL1, EMD, ENO1, EPB41, EPB41L2, EPB41L3, ERAL1, ERH, ERLIN1, ESYT1, ETFA, EWSR1, EXD2, FABP5, FAF2, FAHD1, FAM133B, FAM135A, FAM222A, FAM241A, FARS2, FARSA, FARSB, FASN, FASTKD2, FASTKD4, FASTKD5, FAU, FBL, FECH, FGA, FGB, FGG, FHL1, FIP1L1, FKBP8, FLG, FLG2, FLOT1, FLOT2, FPGS, FRG1, FTSJ3, FUNDC2, FUS, FXR1, FXR2, G3BP1, G3BP2, GADD45GIP1, GANAB, GAPDH, GAR1, GATAD2A, GATC, GBA2, GCAT, GCDH, GFM1, GFM2, GGCT, GGH, GHDC, GK, GLDC, GLRX5, GLS, GLUD1, GLYR1, GNA13, GNAI2, GNAS, GNB1, GNG12, GNL3, GNPAT, GPAM, GPATCH1, GPATCH4, GPATCH8, GPD2, GPT2, GPX1, GRK6, GRPEL1, GRPEL2, GRSF1, GSK3B, GSN, GSR, GSTP1, GTF2I, GTF3C1, GTPBP10, GTPBP3, GUF1, GUK1, H1-10, H1-2, H1-4, H1-5, H2AC21, H2AZ1, H2BC11, H2BC12, HADH, HADHA, HADHB, HARS2, HAX1, HCCS, HCFC1, HDAC1, HDAC2, HDAC6, HDHD3, HDLBP, HIRA, HLA-C, HMGA1, HMGA2, HMGB1, HMGB2, HMGCL, HMGXB4, HNRNPA0, HNRNPA1, HNRNPA2B1, HNRNPA3, HNRNPAB, HNRNPC, HNRNPD, HNRNPF, HNRNPH1, HNRNPH2, HNRNPK, HNRNPL, HNRNPM, HNRNPR, HNRNPU, HNRNPUL2, HP, HPRT1, HRNR, HSCB, HSD17B10, HSD17B4, HSP90AB1, HSP90B1, HSPA5, HSPA8, HSPA9, HSPB1, HSPD1, HSPE1, IARS2, IBA57, ICAM4, IDH3A, IDH3B, IGF2BP1, ILF2, ILF3, IMMP2L, IMMT, IMPDH2, INO80B, IRS2, ISCA1, ISCA2, ISOC2, ITIH4, IVL, JPH1, JUP, KGD4, KHDRBS1, KHSRP, KIAA1191, KIF15, KIF20B, KIF23, KIF2C, KIF5B, KPLCE, KPRP, KRT1, KRT10, KRT14, KRT15, KRT16, KRT17, KRT2, KRT31, KRT4, KRT5, KRT6A, KRT6B, KRT71, KRT73, KRT75, KRT77, KRT78, KRT80, KRT84, KRT85, KRT86, KRT9, KTN1, L2HGDH, LACTB, LANCL2, LARP1, LARP4, LARS2, LBR, LDHA, LETM1, LGALS3, LGALS3BP, LGMN, LIMA1, LIN7A, LMNA, LMNB1, LMNB2, LONP1, LPCAT1, LPCAT2, LRPPRC, LRRC15, LRRC59, LSM14A, LTF, LUC7L, LUC7L2, LUC7L3, LUZP1, LYAR, LYPLAL1, LYRM4, LYRM7, MACF1, MACO1, MACROD1, MACROH2A1, MACROH2A2, MALSU1, MAP4, MAP4K4, MARS2, MAVS, MAZ, MCAT, MCCC1, MCCC2, MCL1, MCM3, MCM5, MCOLN2, MDC1, MDH2, MED19, METAP1D, MFAP1, MFF, MIA3, MICU1, MIF, MIX23, MKI67, MKRN3, MMAB, MPHOSPH8, MPP1, MPP7, MRPL1, MRPL11, MRPL12, MRPL13, MRPL14, MRPL15, MRPL16, MRPL17, MRPL18, MRPL19, MRPL2, MRPL20, MRPL21, MRPL22, MRPL23, MRPL24, MRPL27, MRPL28, MRPL3, MRPL30, MRPL33, MRPL34, MRPL37, MRPL38, MRPL39, MRPL4, MRPL40, MRPL41, MRPL42, MRPL43, MRPL44, MRPL45, MRPL46, MRPL47, MRPL48, MRPL49, MRPL50, MRPL51, MRPL52, MRPL53, MRPL54, MRPL55, MRPL9, MRPS10, MRPS11, MRPS12, MRPS14, MRPS16, MRPS17, MRPS18A, MRPS18B, MRPS2, MRPS21, MRPS22, MRPS23, MRPS24, MRPS25, MRPS26, MRPS27, MRPS28, MRPS30, MRPS31, MRPS33, MRPS34, MRPS35, MRPS5, MRPS6, MRPS7, MRPS9, MRS2, MSH2, MSRB2, MT-CO2, MTA2, MTARC2, MTCH2, MTDH, MTFR1, MTHFD1L, MTHFD2, MTIF2, MTNAP1, MTPAP, MTREX, MTX2, MTX3, MYH10, MYH9, MYL6, MYO1C, MYO1D, MYO5C, NAA50, NACA, NACA2, NBN, NCCRP1, NCKAP1, NCOA5, NDUFA10, NDUFA12, NDUFA13, NDUFA2, NDUFA5, NDUFA6, NDUFA7, NDUFA8, NDUFA9, NDUFAB1, NDUFAF2, NDUFAF3, NDUFAF4, NDUFAF5, NDUFB1, NDUFB10, NDUFB11, NDUFB2, NDUFB3, NDUFB5, NDUFB6, NDUFB8, NDUFB9, NDUFS1, NDUFS2, NDUFS3, NDUFS4, NDUFS6, NDUFS7, NDUFS8, NDUFV1, NDUFV2, NEDD1, NFIA, NFS1, NFU1, NFXL1, NHERF2, NIPSNAP1, NKAP, NME1, NME4, NNT, NOA1, NOL6, NONO, NOP56, NOP58, NOSIP, NOXRED1, NPM1, NRDE2, NSA2, NSRP1, NT5DC2, NTPCR, NUCLEOLIN, NUDT16L1, NUDT21, NUMA1, NUP155, NUP35, NUP62, OAT, OCIAD1, OCIAD2, OGDH, OGT, OPA1, OXA1L, PABPC1, PABPC4, PACSIN3, PALLD, PAM16, PAPLN, PARK7, PARP1, PC, PCBP1, PCBP2, PCCA, PCCB, PCF11, PCMT1, PDE12, PDHA1, PDHB, PDHX, PDIA3, PDIA6, PDK1, PDK2, PDK3, PDPR, PFN2, PGAM5, PGS1, PHB1, PHB2, PHF3, PHF6, PHGDH, PHIP, PHRF1, PIGR, PINX1, PIP, PIP4K2A, PITRM1, PKM, PKP1, PLD3, PLEC, PLOD1, PLS3, PMPCA, PMPCB, PNN, PNPT1, POF1B, POLDIP2, POLDIP3, POLG, POLG2, POLR1C, POLR1F, POLR2E, POLR2H, POLRMT, POMGNT1, PPA1, PPA2, PPIA, PPIB, PPIF, PPIG, PPIL3, PPIL4, PPP1CC, PPP2R2A, PPTC7, PRDX1, PRDX2, PRDX3, PRDX4, PRDX5, PREPL, PRKAR2A, PRKDC, PRMT8, PRORP, PRP4K, PRPF38A, PRPF38B, PRPF40A, PRPF6, PRPF8, PRPS1L1, PRSS1, PSIP1, PTBP1, PTCD1, PTCD3, PTPMT1, PTPN1, PTPN11, PTPRS, PUF60, PUS1, PYCR1, PYCR2, PYGM, PYURF, RAB10, RAB13, RAB14, RAB18, RAB1B, RAB32, RAB5C, RAB6A, RAB7A, RAB8A, RABL6, RALGAPA1, RAN, RANBP2, RBBP4, RBBP6, RBM17, RBM25, RBM39, RBM4, RBMX, RBMX2, RBPJ, RCC1, RCC2, RECQL, RFC1, RHOT1, RHOT2, RHOV, RIF1, RNF2, RNPS1, RP9, RPL10, RPL10A, RPL11, RPL12, RPL13, RPL13A, RPL14, RPL15, RPL17, RPL18, RPL18A, RPL19, RPL21, RPL22, RPL23A, RPL24, RPL26, RPL27, RPL27A, RPL28, RPL29, RPL3, RPL31, RPL32, RPL34, RPL35, RPL35A, RPL36, RPL36A, RPL4, RPL5, RPL6, RPL7, RPL7A, RPL8, RPL9, RPLP0, RPLP1, RPLP2, RPN1, RPN2, RPS11, RPS12, RPS14, RPS15A, RPS16, RPS2, RPS20, RPS21, RPS23, RPS24, RPS25, RPS27, RPS27A, RPS28, RPS3, RPS3A, RPS4Y1, RPS6, RPS7, RPS8, RPS9, RPSA, RPUSD3, RRBP1, RSBN1L, RSL1D1, RSRC1, RSRC2, RTF2, RTN3, RTRAF, RUVBL1, RUVBL2, S100A2, S100A7, S100A8, S100A9, SAFB, SAFB2, SAMM50, SAP18, SARS2, SART1, SBSN, SCAF11, SCO1, SDHA, SDHB, SEC11A, SEC62, SEC63, SEMG2, SEPTIN7, SERBP1, SERPINB12, SERPINB7, SF1, SFN, SFPQ, SFSWAP, SFXN1, SHMT2, SIN3A, SIRT5, SKP1, SLC16A1, SLC1A5, SLC25A11, SLC25A12, SLC25A13, SLC25A22, SLC25A3, SLC25A4, SLC25A5, SLC35A4, SLIRP, SLIT2, SLTM, SMARCA4, SMARCA5, SMARCC1, SMARCC2, SMARCE1, SMC1A, SMC3, SMG1, SNAP47, SND1, SNRNP200, SNRNP27, SNRNP40, SNRNP70, SNRPA, SNRPB, SNRPC, SNRPD1, SNRPD2, SNRPD3, SNRPE, SNRPF, SNX18, SNX9, SON, SPCS1, SPCS2, SPINK5, SPTAN1, SPTBN1, SRBD1, SREK1, SRP14, SRPK1, SRPRB, SRRM1, SRRM2, SRSF11, SRSF3, SRSF7, SSBP1, SSR4, STATH, STAU1, STEEP1, STIM1, STIM2, STOML2, STRAP, STT3A, SUB1, SUCLG1, SUMO1, SUPV3L1, SYNCRIP, SYTL4, TACO1, TAF15, TAF2, TAF3, TAOK1, TAOK2, TARDBP, TARS2, TCOF1, TCP1, TDRKH, TFAM, TFAP2D, TFB2M, TGM1, TGM3, THNSL1, THOC2, THRAP3, THYN1, TIMCC, TIMM13, TIMM44, TIMM50, TIMM8A, TIMM8B, TJP1, TJP2, TMA16, TMLHE, TMPO, TMSB10, TMSB4X, TNRC6A, TOMM20, TOMM22, TOMM40, TOMM5, TOP1, TOP2A, TOP2B, TP53, TPM3, TPX2, TRA2B, TRABD, TRAIP, TRAK1, TRAP1, TRIM25, TRIM28, TRMT1, TRMT10C, TRMT61B, TSFM, TSLIG3A, TUBA1B, TUBA4A, TUBB2A, TUBB4B, TUFM, TXLNA, TXN, TXNDC12, TXNDC5, TYSND1, U2AF2, U2SURP, UBE2D3, UBP1, UBTF, UBXN4, UFSP2, UHRF1, UQCRC1, UQCRC2, USP10, USP30, USP9X, VANGL1, VAPA, VAPB, VARS2, VDAC2, VDAC3, VIM, VRK2, VRK3, WARS2, WASF3, WDR83, WIZ, XRCC5, XRCC6, YARS2, YBX1, YES1, YME1L1, YRDC, YTHDC2, YTHDF1, YTHDF2, YWHAE, YWHAQ, YWHAZ, ZBED1, ZC3H11A, ZC3H4, ZC3HAV1, ZC3HAV1L, ZCCHC17, ZNF146, ZNF207, ZNF326, ZNF618, ZNF638, ZNF768
Column: mmc2.xlsx-Proteins-Gene_Symbol
Caption: of biotinylated mitochondrial proteins by mass spectrometric (MS) analysis (Figures 1A and 1B, and **Table S1**)  Table S1. PHB2(V1) and PHB2(V3) Proximity Interactors Identified by BioID2 Assay, Related to Figure 1Mass spectrometry analysis of proximity interactors of the indicated *BirA-hemagglutinin (HA) fusion proteins. Note that the *BirA-HA is fused to the C terminus of PHB2 proteins. Proximity interactors are ranked in the order of the abundance ratios (log2) of PHB2(V1)/PHB2(V3) (average of four independent experiments)

Genes (644): AARS2, ABCD3, ABCF1, ACACA, ACAD9, ACADM, ACAT1, ACIN1, ACTA2, ACTB, AFG3L2, AHNAK, AIFM1, AK3, AKAP1, AKAP17A, ALAS1, ALDH18A1, ANKRD11, ANXA1, ANXA2, AP1B1, AP2M1, AP3D1, ARG2, ARGLU1, ARL6IP4, ARMC10, ASIC2, ATAD3A, ATAD3B, ATOH1, ATP11B, ATP1A1, ATP2A2, ATP5F1A, ATP5F1B, ATP5F1C, ATP5F1D, ATP5F1E, ATP5ME, ATP5MG, ATP5PB, ATP5PD, ATP5PF, ATP5PO, ATPAF1, ATRX, AURKAIP1, BAZ1A, BCL2L13, BCLAF1, BCS1L, BLMH, BPIFA3, BRD2, BRD3, BRD4, BRD7, BRD9, BTF3L4, C1QBP, C1orf167, CAPZA2, CAT, CBX5, CCT2, CCT3, CCT4, CCT5, CCT8, CDSN, CFL1, CHCHD3, CHCHD4, CHCHD6, CHD4, CHD7, CHERP, CIRSR, CISD1, CLPB, CLPP, CLPX, CMC2, COIL, COX17, COX19, COX4I1, COX5B, CPOX, CPS1, CPSF6, CPVL, CRELD2, CS, CSNK2A1, CSRP2, CTRB1, CTSB, CUL3, CWC25, CWF19L2, CYB5B, CYB5R1, CYCS, DAP3, DARS2, DBT, DCD, DDX17, DDX18, DDX21, DDX23, DDX3X, DDX41, DDX46, DDX5, DEK, DHX15, DHX30, DHX9, DIABLO, DKC1, DLAT, DLD, DLST, DNAJA3, DNAJC10, DNAJC11, DSC1, DSG1, DSP, DUT, DVL2, DVL3, DYNC2I1, ECH1, EEF1A1, EIF5B, ENO1, ENTPD8, EPB41, EPB41L1, EPB41L2, EPB41L3, ERAL1, ERH, ETFA, EWSR1, EXD2, FABP5, FAM133B, FASTKD2, FASTKD5, FAU, FBL, FIP1L1, FKBP8, FLG2, FLOT1, FLOT2, FTSJ3, FUS, GADD45GIP1, GAPDH, GAR1, GCDH, GFM1, GGH, GLS, GLUD1, GLYR1, GNAS, GNL3, GOLGA8O, GPATCH1, GRPEL1, GRSF1, GTPBP10, GTPBP3, H1-10, H1-2, H2AZ1, H2BC12, HADHA, HAX1, HCCS, HDAC2, HDAC6, HDHD3, HDLBP, HK1, HMGB1, HMGXB4, HNRNPA1, HNRNPA2B1, HNRNPA3, HNRNPC, HNRNPH1, HNRNPK, HNRNPR, HNRNPU, HPGDS, HRNR, HSD17B10, HSPA5, HSPA8, HSPA9, HSPD1, HSPE1, HTRA2, IARS2, IBA57, IGF2BP1, IMMP2L, IMMT, ISOC2, JUP, KGD4, KIF20B, KIF5A, KIF7, KPRP, KRT1, KRT10, KRT13, KRT14, KRT16, KRT17, KRT2, KRT4, KRT5, KRT6A, KRT6B, KRT73, KRT78, KRT9, KTN1, LACTB, LARP4, LETM1, LGALS3BP, LIMA1, LMNB1, LMNB2, LONP1, LRPPRC, LRRC59, LSM14A, LUC7L, LUC7L2, LUC7L3, LYAR, LYRM7, MACROD1, MACROH2A1, MALSU1, MAP4K4, MARS2, MAVS, MCCC1, MCCC2, MDH2, METTL15, MFAP1, MFF, MICAL3, MICU1, MIX23, MPHOSPH8, MRPL1, MRPL11, MRPL12, MRPL13, MRPL14, MRPL15, MRPL16, MRPL17, MRPL19, MRPL2, MRPL20, MRPL21, MRPL22, MRPL23, MRPL24, MRPL27, MRPL28, MRPL3, MRPL30, MRPL37, MRPL38, MRPL39, MRPL4, MRPL40, MRPL41, MRPL43, MRPL44, MRPL45, MRPL46, MRPL47, MRPL48, MRPL49, MRPL50, MRPL51, MRPL52, MRPL53, MRPL54, MRPL55, MRPL9, MRPS10, MRPS11, MRPS12, MRPS14, MRPS16, MRPS17, MRPS18B, MRPS2, MRPS21, MRPS22, MRPS23, MRPS24, MRPS25, MRPS26, MRPS27, MRPS28, MRPS30, MRPS31, MRPS33, MRPS34, MRPS35, MRPS5, MRPS6, MRPS7, MRPS9, MT-CO2, MT-ND4, MTCH2, MTDH, MTFR1, MTHFD1L, MTIF2, MTNAP1, MTPAP, MTX2, MTX3, MYH10, MYH9, MYL6, NAA50, NDUFA10, NDUFA12, NDUFA2, NDUFA5, NDUFA6, NDUFA7, NDUFA8, NDUFA9, NDUFAF2, NDUFAF3, NDUFAF4, NDUFAF5, NDUFB1, NDUFB10, NDUFB11, NDUFB3, NDUFB9, NDUFS1, NDUFS2, NDUFS3, NDUFS4, NDUFS6, NDUFS7, NDUFS8, NDUFV1, NDUFV2, NEMF, NFU1, NHP2, NIPSNAP1, NKAP, NKAPD1, NME1, NME4, NOLC1, NONO, NOP56, NOP58, NT5DC2, NUCLEOLIN, NUDT21, NUP98, OAT, OCIAD1, OGDH, OPA1, PABPC1, PARK7, PARP1, PC, PCBP1, PCBP2, PCCA, PCCB, PDHA1, PDHB, PDK1, PDK3, PDPR, PGAM5, PHB1, PHB2, PHF6, PHRF1, PIP4K2A, PITRM1, PLD3, PLD5, PNN, POLG, POLR1C, POLR1F, POLR2L, POLRMT, PPA2, PPIB, PPIG, PPIL3, PPIL4, PPL, PRDX1, PRDX2, PRDX3, PRKAR2A, PRP4K, PRPF38B, PRPF40A, PRPF8, PRR11, PRRC2C, PRUNE2, PSIP1, PTCD1, PTCD3, PTPMT1, PTPN1, PTPN13, PUF60, PYCR1, PYCR2, QRSL1, RAB15, RAB5C, RABL6, RALBP1, RAN, RASGRF1, RBBP4, RBBP6, RBM15B, RBM17, RBM25, RBM39, RBMX, RBMX2, RCC2, REPS1, RFC1, RHOT1, RHOT2, RNPS1, RPL10, RPL10A, RPL11, RPL12, RPL13, RPL14, RPL15, RPL17, RPL18, RPL19, RPL22, RPL23A, RPL26, RPL27, RPL27A, RPL28, RPL29, RPL3, RPL31, RPL32, RPL34, RPL35, RPL35A, RPL36A, RPL37, RPL4, RPL6, RPL7, RPL7A, RPL8, RPLP0, RPLP1, RPLP2, RPN1, RPS11, RPS12, RPS14, RPS15A, RPS2, RPS20, RPS21, RPS23, RPS24, RPS27, RPS27A, RPS28, RPS3, RPS3A, RPS6, RPS7, RPS8, RPS9, RPSA, RRBP1, RSBN1L, RSRC1, RSRC2, RUVBL1, S100A9, SAFB, SAFB2, SAMM50, SAP18, SCAF11, SCO1, SDHA, SDHB, SEC14L6, SEC61B, SEC62, SERBP1, SERPINB12, SFPQ, SFSWAP, SHMT2, SKP1, SLC16A1, SLC25A12, SLC25A13, SLC25A3, SLC25A5, SLC25A6, SLC2A8, SLIRP, SLIT2, SLTM, SMARCA4, SMARCA5, SND1, SNRNP200, SNRNP70, SNRPA, SNRPB, SNRPD1, SNRPD2, SNRPD3, SNRPE, SNRPF, SON, SPTAN1, SPTBN1, SREK1, SRP14, SRRM1, SRRM2, SRSF11, SRSF3, SRSF4, SRSF7, SSBP1, SSRP1, STOML2, STT3A, SUB1, SUMO3, SUPT16H, SUPV3L1, SYNCRIP, TAF15, TAF3, TAOK2, TARS2, TBC1D10B, TCOF1, TDRKH, TFAM, TFAP2D, TFIP11, THOC2, THRAP3, TIMM13, TIMM44, TIMM50, TIMM8A, TIMM8B, TJP1, TOMM20, TOMM22, TOMM40, TOMM5, TOP1, TOP2A, TOP2B, TP53, TRA2B, TRAK1, TRAP1, TRIAP1, TRMT10C, TUBA1B, TUBB2A, TUFM, TXN, U2AF2, U2SURP, UBTF, UQCRC1, UQCRC2, USP30, VARS2, VDAC2, VDAC3, VIM, WARS2, YARS2, YBX1, YME1L1, ZBED1, ZC3H13, ZC3HAV1, ZCCHC17, ZNF638, ZNF768
Column: mmc4.xlsx-Proteins-Gene_Symbol
Caption: this ability (Figure S2E). Consistent with these findings, we confirmed using the BioID2 assay (**Table S4**)  Table S4. PHB2WT, PHB2I225P, and PHB2KKK Interactors Identified by BioID2 Assay, Related to Figure 3Mass spectrometry analysis of proximity interactors of the indicated *BirA- hemagglutinin (HA) fusion proteins. Note that the *BirA-HA is fused to the C terminus of PHB2 proteins. Proteins are ranked in the order of the abundance ratios (log2) of PHB2WT/PHB2KKK

Genes (1095): AAAS, AARS2, AASS, ABCA4, ABCB10, ABCB7, ABCD3, ABCF1, ABI1, ACACA, ACACB, ACAD9, ACAT1, ACBD5, ACIN1, ACOT9, ACSL4, ACTB, ACTL6A, ADAR, ADD1, ADD3, ADNP, AFG3L2, AGK, AHCTF1, AHNAK, AIFM1, AK2, AKAP1, AKAP12, AKAP17A, AKAP5, ALB, ALDH18A1, ALYREF, ANKRD11, ANXA1, AP1B1, AP2M1, AP3D1, APOO, APOOL, ARF3, ARF6, ARGLU1, ARHGEF16, ARID2, ARL2, ARL6IP4, ARMC10, ARMCX3, ASCC3, ATAD1, ATAD3A, ATAD3B, ATOH1, ATP1A1, ATP1B3, ATP2A2, ATP5F1A, ATP5F1B, ATP5F1C, ATP5F1D, ATP5F1E, ATP5IF1, ATP5ME, ATP5MG, ATP5MK, ATP5PB, ATP5PD, ATP5PF, ATP5PO, ATPAF1, ATRX, ATXN2L, AUH, AURKAIP1, AZGP1, BAIAP2L1, BAX, BAZ1A, BAZ1B, BCL2L13, BCL7C, BCLAF1, BCS1L, BFAR, BICD2, BIRC2, BRD2, BRD3, BRD4, BRD9, BUB3, C1QBP, C1orf167, C1orf35, CACYBP, CALD1, CAMK2D, CAMSAP1, CAPZA2, CAPZB, CBX5, CCDC127, CCDC50, CCDC51, CCT2, CCT3, CCT4, CCT5, CCT6A, CCT7, CCT8, CD2AP, CDC42EP1, CDIPT, CDK1, CDS2, CDSN, CEP170, CEPT1, CFL1, CGN, CHCHD3, CHCHD4, CHCHD6, CHD4, CHEK1, CHERP, CIRSR, CISD1, CISD2, CKAP4, CKAP5, CLINT1, CLPB, CLPTM1, CLPX, CLTC, CMC1, CMC2, CNBP, CNIH4, CNOT1, CNOT12, CNP, COA4, COA5, COA6, COBL, COIL, COL24A1, COX11, COX15, COX16, COX17, COX19, COX20, COX4I1, COX5A, COX5B, COX6B1, COX6C, COX7A2, COX7A2L, COX7C, COXFA4, CPOX, CPS1, CPT1A, CPVL, CS, CSK, CSNK1A1, CSRP2, CTSB, CTSC, CTTN, CUX1, CWC25, CWF19L2, CYB5R1, CYC1, CYCS, CYFIP1, CYFIP2, DAP3, DARS2, DAZAP1, DBT, DCD, DDX17, DDX21, DDX23, DDX39B, DDX3X, DDX41, DDX46, DDX5, DEK, DERL1, DHCR24, DHCR7, DHX15, DHX30, DHX9, DIABLO, DKC1, DLAT, DLD, DLST, DNAH12, DNAJA3, DNAJC11, DNM1L, DNM2, DNMT1, DOCK7, DOK1, DPY19L1, DSC1, DSG1, DSG2, DSP, DUT, DVL2, DVL3, DYNC1H1, DYNLL1, ECH1, EEF1A1, EEF1B2, EEF1D, EEF1G, EEF2, EFTUD2, EHBP1, EIF2S1, EIF2S3, EIF4A2, EIF4A3, EIF4E, EIF4G1, EIF4G2, EIF4G3, EIF5B, ELAC2, ELAVL1, EMD, ENDOG, EPB41, EPB41L2, EPB41L3, EPRS1, ERAL1, ERH, ERLIN1, ESRP2, ESYT1, ESYT2, ETFA, EWSR1, EXD2, EXPH5, EZR, FABP5, FAM133B, FAM162A, FAR1, FARP2, FARSA, FARSB, FASN, FASTKD2, FAU, FAXC, FBL, FBXL20, FBXL4, FBXW11, FKBP8, FLG2, FLNA, FLOT1, FLOT2, FOCAD, FRG1, FUNDC2, FUS, G3BP1, GADD45GIP1, GAPDH, GAR1, GATAD2A, GCAT, GCDH, GCNT1, GFM1, GFM2, GK, GLS, GLUD1, GLYR1, GNAI2, GNAS, GNB1, GNB2, GNG12, GNL3, GNPAT, GOLGA8O, GPAM, GPATCH1, GPD2, GPX1, GPX4, GRN, GRPEL1, GRSF1, GTF2I, GTF3C3, GTPBP10, GTPBP3, GUK1, H1-10, H1-2, H1-4, H2AC21, H2AZ1, H2BC12, HADHA, HADHB, HAUS5, HAUS6, HAX1, HCCS, HDAC1, HDAC2, HDAC6, HDHD3, HDLBP, HIGD2A, HK1, HM13, HMGB2, HMGXB4, HNRNPA0, HNRNPA1, HNRNPA2B1, HNRNPA3, HNRNPC, HNRNPH1, HNRNPK, HNRNPL, HNRNPM, HNRNPR, HNRNPU, HNRNPUL2, HRNR, HSD17B10, HSD17B12, HSDL1, HSP90AA1, HSP90B1, HSPA5, HSPA8, HSPA9, HSPD1, HSPE1, HTRA2, IARS2, IBA57, IGF2BP1, IGF2BP2, IMMP2L, IMMT, IMPDH2, INO80B, ISOC2, IST1, ITPR2, JUP, KGD4, KHDRBS1, KHSRP, KIAA1191, KIF11, KIF20B, KIF23, KIF5B, KPNA2, KPNB1, KPRP, KRT1, KRT10, KRT13, KRT14, KRT16, KRT17, KRT2, KRT3, KRT4, KRT5, KRT6A, KRT6B, KRT73, KRT77, KRT78, KRT80, KRT81, KRT9, KTN1, L2HGDH, LACTB, LANCL2, LARP1, LARP4, LATS1, LBR, LETM1, LGALS3BP, LIMA1, LMNA, LMNB1, LMNB2, LONP1, LPP, LRPPRC, LRRC59, LSM14A, LUC7L2, LUC7L3, LYAR, LYZ, MACROD1, MAGT1, MALSU1, MAP4, MAP4K4, MAP7D3, MAPRE1, MARCHF5, MAVS, MAZ, MCCC1, MCCC2, MCL1, MDH2, ME2, MECP2, MED1, MED19, METTL15, MFF, MFN1, MFN2, MICOS10, MICOS13, MICU1, MIX23, MKI67, MLX, MMAB, MPC2, MPDU1, MPHOSPH8, MPP1, MRPL1, MRPL12, MRPL13, MRPL14, MRPL15, MRPL16, MRPL17, MRPL19, MRPL20, MRPL22, MRPL23, MRPL24, MRPL27, MRPL28, MRPL3, MRPL30, MRPL35, MRPL36, MRPL37, MRPL38, MRPL39, MRPL4, MRPL40, MRPL41, MRPL42, MRPL43, MRPL44, MRPL45, MRPL46, MRPL47, MRPL48, MRPL49, MRPL50, MRPL53, MRPL9, MRPS10, MRPS11, MRPS12, MRPS14, MRPS16, MRPS17, MRPS18B, MRPS2, MRPS22, MRPS23, MRPS24, MRPS25, MRPS26, MRPS27, MRPS28, MRPS30, MRPS31, MRPS34, MRPS35, MRPS5, MRPS7, MRPS9, MSH2, MSRB2, MT-ATP6, MT-ATP8, MT-CO1, MT-CO2, MT-ND3, MT-ND4, MT-ND5, MTARC1, MTARC2, MTCH1, MTCH2, MTFR1, MTHFD1L, MTHFD2, MTIF2, MTNAP1, MTPAP, MTUS2, MTX2, MTX3, MYO19, NAA50, NBN, NCKAP1, NCLN, NCOA1, NDUFA10, NDUFA12, NDUFA13, NDUFA2, NDUFA5, NDUFA6, NDUFA7, NDUFA8, NDUFA9, NDUFAB1, NDUFAF1, NDUFAF2, NDUFAF3, NDUFAF4, NDUFAF5, NDUFB1, NDUFB10, NDUFB11, NDUFB2, NDUFB3, NDUFB4, NDUFB5, NDUFB6, NDUFB7, NDUFB8, NDUFB9, NDUFS1, NDUFS2, NDUFS3, NDUFS4, NDUFS5, NDUFS6, NDUFS7, NDUFS8, NDUFV1, NDUFV2, NEU1, NFU1, NHP2, NHSL1, NIPSNAP1, NKAP, NME3, NME4, NOLC1, NONO, NOP10, NOP56, NOP58, NOTCH2, NSRP1, NT5DC2, NUBPL, NUCLEOLIN, NUDT16L1, NUDT21, NUMA1, NUP107, NUP133, NUP50, NUP54, NUP62, NUP93, NUP98, OAT, OBI1, OCIAD1, OCIAD2, OGDH, OMA1, OPA1, OPA3, OSTC, OXA1L, PABPC1, PABPN1, PAICS, PALLD, PALS1, PAM16, PARD3, PARK7, PARL, PARP1, PC, PCBD2, PCBP1, PCBP2, PCCA, PCCB, PCF11, PCMT1, PDHA1, PDHB, PDHX, PDIA6, PDK1, PDK3, PELO, PEX1, PEX14, PEX3, PEX5, PGAM5, PGS1, PHB1, PHB2, PHF20L1, PHF3, PHF6, PHGDH, PHRF1, PICALM, PIP, PITRM1, PKN2, PKP4, PLD3, PLD6, PLGRKT, PLK1, PLOD1, PMPCA, PMPCB, POLDIP2, POLR1C, POLR1F, POLR2E, POLR2H, POLR3A, POLRMT, PPA2, PPIA, PPIB, PPIG, PPIL4, PPP1CC, PPP1R12C, PRDX1, PRDX2, PRDX3, PRDX4, PRDX5, PRDX6, PRKACA, PRKACB, PRKAR2A, PRKAR2B, PRKDC, PRORP, PRP4K, PRPF38A, PRPF38B, PRPF40A, PRPF8, PRR11, PRSS3, PTCD1, PTCD3, PTPMT1, PTPN1, PTPN11, PTPN13, PTPN3, PUF60, PUS1, PYCR1, PYCR2, PYURF, QKI, QSOX2, RAB10, RAB11B, RAB11FIP1, RAB13, RAB14, RAB18, RAB1A, RAB1B, RAB21, RAB27A, RAB27B, RAB2A, RAB2B, RAB3C, RAB5C, RAB6A, RAB7A, RAB8A, RAB9A, RABL3, RABL6, RAC3, RAD50, RAE1, RALGAPA1, RAN, RANBP2, RANGAP1, RAP1A, RAP2B, RBBP4, RBBP6, RBBP7, RBM15, RBM17, RBM25, RBM39, RBM4, RBM5, RBMX, RBMX2, RCC2, RDH13, REEP5, RHOC, RHOG, RHOT1, RHOT2, RIF1, RNF2, RNPS1, RP9, RPL10, RPL10A, RPL11, RPL12, RPL13, RPL13A, RPL14, RPL15, RPL17, RPL18, RPL18A, RPL19, RPL21, RPL22, RPL23, RPL23A, RPL24, RPL26, RPL27, RPL27A, RPL28, RPL29, RPL3, RPL30, RPL31, RPL32, RPL34, RPL35, RPL35A, RPL36, RPL36A, RPL37, RPL4, RPL5, RPL6, RPL7, RPL7A, RPL8, RPL9, RPLP0, RPLP1, RPLP2, RPN1, RPN2, RPS11, RPS12, RPS13, RPS14, RPS15A, RPS16, RPS2, RPS20, RPS21, RPS23, RPS24, RPS27, RPS27A, RPS28, RPS3, RPS3A, RPS4X, RPS5, RPS6, RPS7, RPS8, RPS9, RPSA, RRAS2, RSBN1, RSBN1L, RSRC1, RSRC2, RTN3, RTN4, RUVBL1, RUVBL2, S100A8, S100A9, SAFB, SAFB2, SAMM50, SAP18, SARS2, SCAF1, SCAF11, SCD, SCO1, SCO2, SCYL2, SDHA, SDHB, SEC61A1, SEC61B, SEC62, SEC63, SEPTIN1, SEPTIN11, SEPTIN7, SERAC1, SERBP1, SERPINH1, SETDB1, SF1, SFPQ, SFSWAP, SFXN1, SFXN4, SHB, SHMT2, SIN3A, SKA1, SKA2, SKA3, SKP1, SLC12A2, SLC12A7, SLC16A1, SLC1A5, SLC25A1, SLC25A10, SLC25A11, SLC25A12, SLC25A13, SLC25A19, SLC25A20, SLC25A22, SLC25A24, SLC25A25, SLC25A3, SLC25A4, SLC25A5, SLC25A52, SLC25A6, SLC29A1, SLC2A1, SLC30A1, SLC35A4, SLC37A4, SLC39A14, SLC3A2, SLC7A5, SLIRP, SLK, SLMAP, SLTM, SMARCA4, SMARCA5, SMARCC1, SMARCD1, SMARCE1, SMC1A, SMC3, SMCHD1, SNAP47, SND1, SNRNP200, SNRNP40, SNRNP70, SNRPA, SNRPB, SNRPD1, SNRPD2, SNRPD3, SNRPE, SNRPF, SNX9, SON, SPECC1, SPNS1, SPRR3, SPTBN1, SPTLC1, SQSTM1, SREK1, SREK1IP1, SRP14, SRPRB, SRRM1, SRRM2, SRSF11, SRSF3, SRSF7, SSBP1, SSR4, SSRP1, STIM1, STOML2, STRN3, STT3A, SUB1, SUCLG2, SUPV3L1, SYBU, SYNCRIP, SYTL4, TAF15, TAF2, TAF3, TARS2, TBK1, TBKBP1, TBL2, TCOF1, TCP1, TDRKH, TECR, TFAM, TFIP11, TGM4, THOC2, THRAP3, TIMCC, TIMM10, TIMM13, TIMM17B, TIMM21, TIMM44, TIMM50, TIMM8A, TIMM8B, TIMM9, TIMMDC1, TJP1, TJP2, TLCD3A, TMA16, TMEM126B, TMEM165, TMEM33, TMEM97, TMLHE, TMPO, TNRC6B, TOMM22, TOMM40, TOMM40L, TOMM5, TOP1, TOP2A, TOR1AIP2, TP53, TPX2, TRA2B, TRABD, TRAF2, TRAF3, TRAF3IP2, TRAK1, TRAK2, TRAP1, TRIAP1, TRMT10C, TSSK4, TTC19, TTF2, TTK, TUBA1B, TUBA1C, TUBB, TUBB4B, TUFM, TXLNA, TXN, TXNDC5, U2AF2, U2SURP, UBAP2L, UBE2D3, UBE2M, UBE2NL, UBXN4, UPF1, UQCC6, UQCRC1, UQCRC2, USP30, USP33, USP42, VANGL1, VAPA, VAPB, VARS2, VDAC1, VDAC2, VDAC3, VIM, VPS13C, VPS13D, VPS35L, VPS45, VPS51, VRK2, WDR83, XIAP, YBX1, YES1, YME1L1, YWHAE, YWHAG, YWHAH, ZBBX, ZBED1, ZC3H13, ZC3HAV1, ZC3HAV1L, ZCCHC17, ZNF121, ZNF146, ZNF207, ZNF24, ZNF326, ZNF512, ZNF551, ZNF638, ZNF768, ZNF771, ZSCAN12, ZYX
Column: mmc5.xlsx-Proteins-Gene_Symbol
Caption: < 0.001, **p < 0.01, and *p < 0.05. See also Figures S4 and **S5**  Table S5. MAVS, CLPB, and PHB1 Interactors Identified by BioID2 Assay, Related to Figure 5Mass spectrometry analysis of proximity interactors of the indicated Myc-BirA* or *BirA- hemagglutinin (HA) fusion proteins. Note that Myc-BirA* is fused to the N terminus of MAVS and *BirA-HA is fused to the C terminus of CLPB or PHB1. Proteins are ranked in the order of the abundance ratios of CLPB/control

Paper: PMC6745515
